Gene lists read by software from the paper's tables and supplementary files (Rummagene). Names were converted to human gene symbols, whatever the organism studied; row order is not kept.

Genes (10): CSN1S1, CSN2, CSN3, LEP, MAP3K5, PTEN, SLC35A3, TLR3, TNF, TUBA1C
Column: Table_1.docx-0-Gene_name

Genes (20): ABCC9, ATP2B2, BARX2, CEL, CHP2, COCH, CSN2, CTNND2, EGF, FABP3, FASN, FHL1, GOLGA7B, KCNK1, LALBA, LPL, MMP2, OXTR, PALMD, WSCD2
Column: Table_1.docx-1-Golden_hamsters

Genes (20): ABCC9, ACACA, ACACB, ACLY, ATP2B2, C2CD4B, CCL2, CHP2, EGF, ESRRG, FABP3, FASN, FAT4, FHL1, FLRT2, GPIHBP1, MMP2, PPARG, PTHLH, SOD3
Column: Table_1.docx-1-Kunming_mice

Genes (20): AGAP3, ALOX5AP, CD74, CSN3, EIF4E, GNG10, GRINA, GYG1, ID2, NFKB1, PDIA3, PPARG, PTEN, RORA, RPL23A, RPL27A, SLC71A1, SMARCA5, TUBA1C, WIPI1
Column: Table_1.docx-2-Golden_hamsters

Genes (19): ARF1, BTN1A1, CD14, CDKN1A, CEL, CSN1S1, CSN2, CSN3, ETS2, GOT1, GPX3, LDB1, LPL, MFGE8, MUC1, PRDX5, SLC7A5, TUBA1C, XDH
Column: Table_1.docx-2-Kunming_mice

Paper: PMC12106365
